Paper: PMC9199153 (part 3 of 3)
Source: Rummagene, which extracts columns of genes from supplementary tables. Genes are given as human symbols even where the study used another organism, and not in the table's order.

Column: 13041_2022_940_MOESM9_ESM.xlsx-Unique_terms_SynGO-Unnamed_1
Caption: if any neuronal pathway or process is particularly regulated translationally (Fig. 2D; Additional file **9**)  Additional file 9: Table S2. Gene Ontology analysis data
Genes (35): ABHD17A, ADGRL2, AURKA, CDH2, CDH6, CHRNA5, DOCK1, EFNB2, ERBB2, FLNA, FLRT3, FZD9, HOMER3, IGF1R, ITGA3, ITGA5, ITGB5, KCNJ8, KCNQ5, LAMC1, LGI1, NECTIN3, PLCB3, PLXND1, PPP2R1B, RPS3, SIPA1L1, SYDE1, SYDE2, SYNJ2, TACC3, TANC1, TENM3, UNC13B, WNT5A

Column: 13041_2022_940_MOESM9_ESM.xlsx-Unique_terms_SynGO-Unnamed_2
Caption: if any neuronal pathway or process is particularly regulated translationally (Fig. 2D; Additional file **9**)  Additional file 9: Table S2. Gene Ontology analysis data
Genes (90): ABI1, ALDOC, APOE, ARF1, ARL6IP5, ARL8B, ATAD1, ATP6V0C, ATP6V0D1, ATP6V1C1, ATP6V1E1, ATP6V1F, ATP6V1G1, ATP6V1G2, BAIAP2, BTBD9, CACNA1E, CADM3, CAMKV, CDC42, CDK5R1, CFL1, CHRNB1, CLSTN3, CNIH2, CNR1, CORO1A, CRIPT, CRKL, CRTC1, DLGAP4, DNAJC5, DPYSL2, DPYSL3, DYNLL2, EEF1A2, EIF4E, ELAVL2, FXYD6, GABRB1, GPM6A, GRM3, HNRNPH2, INA, LIN7A, LIN7C, LRRTM1, MAPK1, MARCKSL1, NAPA, NAPB, NAPG, NCAM1, NLGN4X, NPTN, NSF, NSG1, PCDH8, PNKD, PSENEN, RAB11B, RAB1A, RAB1B, RAB33B, RAB35, RAB3A, RAB3B, RAB3C, RAB5C, RAB7A, RNF216, RPL15, RTN3, SCAMP5, SKP1, SLITRK1, STX12, STXBP1, SYNGR1, SYNPR, SYT11, TERF2, TNC, TUBA1A, TUBB, TUBB2B, UBA52, VAMP2, YWHAG, YWHAQ

Column: 13041_2022_940_MOESM9_ESM.xlsx-Unique_terms_SynGO-Unnamed_3
Caption: if any neuronal pathway or process is particularly regulated translationally (Fig. 2D; Additional file **9**)  Additional file 9: Table S2. Gene Ontology analysis data
Genes (34): CACNA1D, CALD1, CDKL5, DLG1, DOCK7, EIF4G2, FARP1, HNRNPA3, HNRNPM, IL1RAP, ITGB1, LAMA5, LAMB2, MPDZ, PABPC1, PARN, PPFIA1, PTPRZ1, RNF10, RPL21, RPL3, RPL8, RPLP0, RPS12, RPS17, RPS2, RPS3A, RPS6, RPS7, SCRIB, SORT1, SYT10, WASF2, WNK1

Column: 13041_2022_940_MOESM9_ESM.xlsx-Unique_terms_SynGO-Unnamed_4
Caption: if any neuronal pathway or process is particularly regulated translationally (Fig. 2D; Additional file **9**)  Additional file 9: Table S2. Gene Ontology analysis data
Genes (69): AKAP9, AP3D1, ATP2B1, CACNA1A, CASK, CHD4, CHRNB2, CLCN3, CYTH1, DBN1, DICER1, DLG4, DMD, DMXL2, DNM1, DROSHA, EIF3A, ERBIN, FEZ1, FILIP1, FMR1, FRRS1L, FYN, GABRG2, GRIA1, GRIK5, GRIPAP1, HOMER1, HRAS, ITPR1, KCNB1, KCNC1, LAMA4, LRRC4C, MAGI3, MECP2, MYO6, NEFL, NEFM, NGDN, NRCAM, NRP1, PPFIBP2, PPP1R9B, PRKAR2A, PRKN, QKI, RAP1B, RIMS2, RNF19A, RPL13A, RPL34, RPL5, SCN8A, SEPTIN11, SEPTIN8, SFPQ, SLC30A3, SPTBN2, STX2, TNIK, TPD52, TRIO, TSC2, TTYH1, UBE3A, USP8, VCAN, WASF3

Column: 13041_2022_940_MOESM9_ESM.xlsx-Unique_terms_SynGO-Unnamed_5
Caption: if any neuronal pathway or process is particularly regulated translationally (Fig. 2D; Additional file **9**)  Additional file 9: Table S2. Gene Ontology analysis data
Genes (48): ABHD17B, ACTB, ACTC1, ANXA5, ARF4, ARF6, ATP6V1B2, C1QBP, CAPZB, CNN3, CSNK2B, CTNNB1, EFNA5, EFNB1, EIF4A3, EIF5A, EXOC2, FZD1, GPC6, GRN, LAMP1, MAP2K1, MAPK14, NCSTN, PACSIN2, PHB1, PLCG1, PPP2R1A, PRKACA, RHOA, RPL28, RPL29, RPL31, RPS10, RPS14, RPS16, RPS26, RPS28, SDCBP, SEC22B, SGTA, SLC29A1, SLC6A6, SNAPIN, SPARC, SYPL1, VCP, WNT7A
